Source: Rummagene, which extracts columns of genes from supplementary tables. Genes are given as human symbols even where the study used another organism, and not in the table's order.

Genes (14): ABCB4, AHR, CCN2, CCN5, CD44, CR1L, EHF, FBN1, FGF2, IL1A, MYC, SPDEF, TGFB1, TGFB3
Column: 41598_2018_Article_25512.nxml--Upstream_Regulator
Caption: sequencing (NGS) has had a major impact on cancer research, we compared recent NGS amplification**3**  Comparison of Microarray Expression Data with RNA-Seq DataGroup(R)TKERBB2FGFR1FGFR3IGF1REPHA2DDR2METOncogenesMYCHRASPI(3)KSurvivalFADDE2F1OtherNFE2L2NF1

Genes (13): DDR2, E2F1, EPHA2, ERBB2, FADD, FGFR1, FGFR3, HRAS, IGF1R, MET, MYC, NF1, NFE2L2
Column: 41598_2018_Article_25512.nxml--Unnamed_0

Paper: PMC5943339
